Gene lists read by software from the paper's tables and supplementary files (Rummagene). Names were converted to human gene symbols, whatever the organism studied; row order is not kept.

Genes (2169): CD46, PKDCC, RNASET2, DKK3, REG3A, BASP1, QSOX1, HPR, SHISA5, UBAC1, VSTM2A, DSG2, FLRT1, ACYP2, OMD, PCDH1, GBE1, TMEM25, GASK1A, H2AC20, DZIP3, GLB1L, PRDX1, TWSG1, PLXNB1, YWHAE, VCAM1, ECRG4, PCSK5, TMEM165, PCDH9, TNFRSF6B, DSP, ATF6B, CALB2, CLUL1, EFNB1, ATP6AP1, NCAM2, MMP2, CNTNAP3, SAA1, CILP, VAT1L, PSAP, LAYN, ALCAM, MT1E, CD58, SMPD1, POMGNT1, PSMA4, GPNMB, JPT2, VSNL1, RBP3, ENPP5, ADGRG1, ERAP1, S100A11, BTN2A2, MOXD1, GINM1, PEPD, CPB1, B4GALNT4, BCAM, VWC2L, NSFL1C, PEBP4, C1QL1, PSMB3, SBSN, SPTA1, SPINK5, RTN4R, GLOD4, TUBB, RAP1B, ALDH9A1, SEMA4B, EPDR1, CDC42, CFHR5, PPP1R7, ERP44, ABHD14A-ACY1, LEFTY2, SPARCL1, CD44, TAGLN3, FAM3C, TMEM132B, SDK2, GLIPR2, ESAM, CPVL, NEGR1, NDRG3, PHB2, DPP6, NRP1, LAMB2, GAS6, CHST14, CNTNAP2, PCSK9, SERINC1, INAFM1, ALDOB, ST6GALNAC1, LAMP1, TAGLN, SGSH, GALM, APLP1, GSTM1, NPEPPS, PF4V1, PSMD5, CHST6, ITGAM, MARCO, GALNS, C1R, S100A9, HSPA1B, RBBP9, EIF4B, TGFBR3, IGDCC4, TWF2, SYT1, LINGO2, DPT, FIBCD1, APMAP, INHBA, CEND1, MCAM, ENO2, HEXA, IFNGR1, CLTC, DCN, MILR1, CBR1, CD93, FSTL1, SIGLEC9, GUCA2A, PDGFRL, F13A1, MAN2B2, SYT2, CDV3, NMB, SVIP, CDH3, CANX, NTRK1, EPB41L3, LY96, SPESP1, EHD1, MFGE8, NID2, GNPDA1, DLL1, PTPRM, ABHD14A, CDH4, HAMP, ITGA1, LRIG1, LYVE1, TFF3, PDGFC, FZD6, EFCAB14, DDAH2, SNED1, CTRB1, ENDOD1, GANAB, S100A1, SEMA6C, MAN2A1, TAFA2, MSLN, C1QTNF4, FAM20B, PLOD3, ARHGDIB, RIC3, FMOD, NXPH4, S100B, CBLN3, MTURN, RPN1, PDGFRB, MDGA2, CDH10, ACE, CALML5, DAG1, COLEC10, OXR1, GALNT5, FUCA2, ANGPT2, KIAA1549L, EXTL3, SFRP2, CAPG, DNAJB2, NT5E, BLVRA, ACHE, SCN2A, UBE2V2, MXRA5, TIE1, CD276, C8G, HLA-A, ADGRB2, PROZ, CSMD1, SBSPON, HP, RAB4B, PTPRJ, TAC3, SLIT3, GKN1, F5, FCGR3B, CHADL, HCN1, CDH1, SLC8A2, ADM, DNASE2, TNFSF12, SCN4B, SOD2, NAPB, FUT1, SNAP25, NUDT5, C1GALT1, LMOD1, ABHD14B, SCG5, NRN1L, AAMDC, APOC1, HEPACAM, EZR, TUBB8B, OSCAR, CA14, CDH13, A4GALT, EVL, MARCKS, SERPINB6, ACO1, NEFH, IGFBP5, ADGRL1, YWHAH, WFDC2, ANXA1, HLA-DMB, PSAT1, PTPRF, SPRN, HBB, ACTB, ENSA, DPEP2, IRGQ, ITM2B, YKT6, ANXA5, PCSK7, PROS1, CRH, FSTL3, ADAMTS3, FLNC, RAB14, THBS1, MT3, CNTN1, DLG4, B3GNT2, CP, HK1, CHST10, SORL1, TNR, CACNA2D1, KITLG, FST, CA1, NPTN, FGL2, B3GNT9, LTF, MGP, EEF2, CDH6, CPLX1, CHST1, KCTD12, PFN2, SORCS1, SRPX, CXCL12, MRC2, CBLN2, MEPE, RPS28, NRCAM, TMEM132C, LAMA2, AJAP1, CACNA2D3, LRPAP1, TGFB2, ATP1B1, AZGP1, CILP2, BST2, STMN3, IGFBP4, RELN, ITIH4, TMEM130, ADAMTSL1, VWF, CREG1, MAT2B, MBL2, LAMP2, LRFN5, BACE1, SEMA6D, RNPEP, METRNL, NDST4, C8A, STX1B, PCDH17, PPP3CA, SORT1, CFI, CTSL, ANXA2, FLT4, RNASE1, CALY, PDGFA, SEMA4D, ENPP6, RRBP1, FURIN, ADGRL2, ADCY5, CCL15, ARL8B, ACVR1, FCN3, PSMD2, TXNL1, TPM3, MMP24OS, FLG2, LAMTOR5, KCNQ2, KNG1, DSC3, B3GALNT1, LNPEP, KRT5, ACAN, NOTCH2, HSPE1, ABCA2, PLAUR, GSS, PROCR, TCTN3, UNC5B, HBA1, COLEC11, DNER, CRKL, PEDS1-UBE2V1, CCER2, LRFN1, BPGM, QPCT, FLOT2, IL6R, SDF4, EPHA7, IGSF8, GPX1, FNDC1, CPB2, PAMR1, CORO1B, ATOX1, MIA3, ADGRB1, THSD4, GPI, SST, PTPA, CAP1, GPR158, ERBB4, STX7, UNC5D, CXADR, FAM174A, APCS, SLPI, LTBP1, CCN2, TXNDC17, JAML, PGP, KIT, ADH1B, CA2, GABRD, ALAD, AKR1A1, GPC1, ATP2B2, COL3A1, ATIC, CTSS, SQSTM1, AMY2A, MAPRE1, FABP4, SELENOW, ADAMTSL4, MGAT1, CADM4, NECTIN2, HLA-DQA1, CHST7, CAMK2A, CDH22, LDHA, C4BPB, CFP, BMP1, GCSH, CBLN4, GFRA3, MLEC, CSF1R, GJA1, BOC, SPON1, LAMP5, HSP90AB1, GSTP1, PPP1R1B, SEMA4C, GNPDA2, OSTM1, EDN3, CD5L, OAF, WNT6, MERTK, KLKB1, PIGR, SLC2A1, CTSB, SPOCK1, HEG1, ACVR2A, HLA-B, TOR1AIP1, CUTA, UBL3, C16orf89, IGLON5, PTHLH, TNFRSF1B, STAM, HGFAC, HAVCR2, PRRT3, QSOX2, DTD1, IFNAR2, THBS2, PRKCG, SPTAN1, AP2B1, LMTK3, SCARF2, FIBIN, HYAL1, B4GALT1, EPB41L2, TYRO3, HSP90AA1, ROBO4, CPXM2, HS6ST2, CFL1, TAFA1, HSPA4, TMX3, KIAA0319L, TINAGL1, SCG2, CPD, LOX, H4C1, ICAM2, NEFL, ADIRF, POFUT1, FGFR3, FLNA, KIRREL3, PTPRZ1, PDIA6, SIGLEC14, C1GALT1C1, MTSS2, UBQLN2, SCN3B, DDR1, CYTL1, IGFBP7, MAN1C1, PPIC, CNR1, IGF2, KDR, RNF13, MMP24, ATRNL1, SLC1A2, HLA-DRB3, TPP1, MIA, FUCA1, RPL13, IL13RA1, LSAMP, PRNP, MYDGF, ADAM28, IGF1, PRKAR1B, A2M, MARCKSL1, HSPG2, EXT1, EBI3, HSP90B1, OS9, GRIA4, PGLYRP2, CALCA, CSTA, CNPY2, TGOLN2, UNC5A, CRB2, SH3BGRL2, TGFBR2, PLA2G7, MSN, SDCBP, METRN, SEMA3D, KRT1, CRIPTO3, DDR2, EPHB2, AQP1, COL6A1, IDS, AXL, PCMT1, AARS1, BSG, PLBD1, SH3BGRL, FABP3, GSTO1, SEMA7A, GOT1, MEGF9, TMED7-TICAM2, CPLX2, LY75, SERPINA7, PRSS35, SNCG, BDNF, CACHD1, PCDH10, ST6GAL1, CKMT1B, COL4A2, ST6GALNAC2, WSCD1, PGAM2, PLXNB2, CNP, PGLS, CCDC134, GSR, CSPG4, LUZP2, ATP12A, NELL2, AP1B1, ERLIN2, FCGR3A, NGFR, UBE2N, PAFAH1B3, LEAP2, CLSTN2, EIF2AK3, MPZL1, NOMO2, PCDH8, FN3KRP, HSPA2, CPZ, TPM4, SCRN1, CARTPT, C1QL3, TRIL, HPX, EGFR, C1orf56, TM9SF3, ALDH1A1, GABRA2, LILRB1, LTBP2, CNTNAP5, PTPRS, UFM1, PPP5C, HPRT1, SLC23A2, HACD3, F11, L1CAM, GALNT1, F12, DCD, CST1, PON3, TENM2, SDC2, PDIA4, LTBP4, NRG3, CDC37, LFNG, DSTN, FRRS1L, CFH, RAC3, ENG, TUBA4A, TMEM59, PCDH7, CCDC3, VWA1, REEP2, YWHAQ, RPH3A, GABBR1, SMOC1, PON1, SH3BGRL3, MANEA, PLA2R1, C7, FZD3, NELL1, CX3CL1, GPR37, FHL1, RCSD1, CSTB, NOL3, GALNT11, HSPB6, CDH8, CTSH, PCSK1N, C1S, SCAP, IFT25, C4A, SOD3, MAP2, PCDHAC2, CBLN1, RPIA, ACTR2, EEF1A1, ADAMTS4, ERBB3, PRDX5, F2, LINGO1, NDRG4, RPS14, NDST1, GYG1, TGFBR1, PALM, FAM3A, AMBP, FOLR1, NXPH1, TNFRSF19, SEMA4A, C1QTNF1, IFI30, DLST, LAMA3, CD9, APOE, CZIB, REXO2, DMKN, KLK6, FTH1, KISS1, CA11, CPM, RETREG2, TPST1, JAG1, HLA-C, CPA4, SDC4, ARPC5, YWHAZ, RBP4, SERPINA4, NTNG1, CD14, S100A4, CRELD2, DBI, KRT14, MMP19, VASN, AOC3, FBN2, NRP2, NEFM, CORO1A, NAPA, TKFC, LCN1, PBXIP1, DNAJC3, CRABP1, PITPNA, COL11A2, SPON2, CHST3, GPC4, OLFML2B, TGFB1, LMAN1, SEMA3B, UQCC3, COA3, GBA1, VMO1, ME1, PTPRN, CD200, PFN1, TXN, OLFM1, FN1, CADM1, ANGPTL3, CHID1, SCUBE2, NIF3L1, NXPH3, TBCB, JCHAIN, MANEAL, ACAA1, A1BG, FZD2, VWA7, SERPINE1, APOA2, ATP1A3, APOC3, MATN2, ST6GAL2, PIANP, CAT, XXYLT1, CRP, MANSC1, STC2, ORM1, ANPEP, BMP6, PRG2, SHISA8, DCC, CTSF, FBN1, UQCC4, PI16, SARAF, VEGFC, LRRN1, CRTAP, TENM1, SYN1, NEDD8-MDP1, CRK, CD81, MAP1LC3B, CA4, PCYOX1, LBP, PLXNA3, TENM4, IGFBP3, PSME1, BTD, LGMN, GALNT4, PCSK1, FSTL4, SLC12A5, CBR3, DNASE1, IGFBP2, DLK1, BMP7, EDA2R, RCN2, C4B, FGB, LCAT, PSMB1, PTPRN2, POMC, EFNA1, VIP, OLFML3, ITIH3, SEMA3F, ESM1, COL28A1, KCNK1, CAST, FLRT2, WFDC1, FSTL5, SYNJ2BP-COX16, IGLL5, B3GNT8, NSG1, CPQ, ASTN2, PTPRC, GDI2, LRRC4C, PTGES3, SLC39A6, THBS3, AIF1, MFAP4, CD83, PDLIM5, GFRA2, CGREF1, CTSA, MGAT5, MYH9, VTN, PDXP, CD59, CCDC80, CNTN4, VAPB, PRRG1, APOB, APOL1, LAMA5, MMP15, CLIC4, PLXND1, RNF149, HEBP2, EPHA4, LIPA, AP2A1, HLA-DRA, ATP6AP2, ADA2, AKR1B1, DLK2, OGN, EFNB2, RNF167, STAB1, OLFM2, MEGF10, ZNF648, ATP1A2, PARK7, SPART, NUDC, BMP5, APOA4, GNG2, TLN1, CUEDC2, MYH11, DEFA1, CSF1, HSPA13, PREP, PENK, PDCD6IP, LGI1, PCDHGC4, ENPP4, AGT, CSRP1, KRT17, ADAMTS8, LYNX1, IDUA, TUBA1C, ATP1A1, PTPRG, LOXL1, IGFBP6, VEGFA, LRRTM2, FGFBP2, SDC1, DSC2, ZYX, TDRD7, ADA, HHIP, SLC39A10, GGH, CHRDL1, LGALS3, SPINK1, LGALS3BP, COTL1, GDA, CD47, MASP1, ADGRL3, DSC1, COMP, AHNAK, THY1, EPHA5, THSD7A, LTBP3, IGFALS, QPCTL, GLRX, OXT, WBP2, NECTIN1, HAPLN2, NTRK2, RAB1A, IL1RAP, TNFSF12-TNFSF13, SMPDL3A, MYL6, P4HB, DDI2, SELL, RANBP1, ECM1, IL1RAPL1, LRP2, CAMK2G, PLA2G1B, ELFN2, KRT32, ARHGDIA, GRB2, ILDR2, CD209, MEGF8, SLC39A12, CDH2, FAP, PCDHGB6, IGLL1, SRP68, NBL1, DCBLD1, CALB1, TPH1, TGM2, CDH11, ADAMTSL2, EFEMP1, AHSG, KREMEN1, MST1, APPL2, ATRN, GPLD1, VAMP2, SPRING1, STX12, SSC5D, COL11A1, SLITRK5, SUGT1, EIF5A, NDNF, ALDOC, CASQ2, VWC2, HSPB1, PLBD2, SEMA3E, COLEC12, CRABP2, APOD, SLC38A10, PTMA, NRXN3, PSMA7, PPM1L, SEZ6L, CEP128, ASTN1, ARMH4, GFAP, SEZ6, GRM3, SLC4A1, RTN1, CTSZ, CD163, CDH23, GRP, FXYD6, CCL14, GABARAPL2, DDT, MRC1, CTSC, PAFAH1B1, RGMB, PCP4L1, C1QC, SEMA3C, MEGF6, NEU1, CAMK2D, NUCB2, GMFB, F13B, PLOD2, STAU1, GXYLT1, ARSG, PGD, TXNRD1, KLK7, CNTFR, PPIA, GNG12, ISM1, RAB6B, CD300A, LRFN2, SFTPD, CFHR4, PNP, S100A6, AFM, FAT3, CHRDL2, CALD1, CHGB, MANF, PLTP, ITGB1, TPD52L1, GSTM2, PLIN3, TPT1, PPT1, NCAN, PTPRU, PTGDS, CRYM, APOC4, CD99, LRP4, ATF6, EFNB3, MT2A, SMPDL3B, ARPC2, EDIL3, APRT, FKBP2, DDAH1, GLA, SNCA, GALNT17, ANKRD33B, STX6, STX1A, RTN4, TMEM132D, SELENOF, PTPRR, HLA-DPB1, TMED4, GREM2, CYB5R3, SERPINI1, FABP7, YIPF3, PLOD1, GNRH1, ADAMDEC1, C5, DLD, RELT, EEF1G, DCBLD2, PSMA5, DPYSL2, GLB1, KRT16, AMPH, TNXB, BKGD, HLA-G, PSMD9, RARRES1, GP1BA, IFNAR1, RMDN3, TENM3, JPT1, TNFRSF1A, HMCN1, LRRC4B, MAG, HBG2, RARRES2, ST8SIA3, VAT1, CSGALNACT1, LPL, PODN, CHIT1, IMPA1, NHERF1, LAIR1, ROBO1, B3GAT3, MAN1A2, ACYP1, NPY, TBC1D10B, RXYLT1, MAPT, CDH7, INAFM2, CAMK2B, HEPH, GALC, ECE1, ADAM9, AMY2B, SEMA3G, ANGPTL2, ST8SIA1, CDH15, DPM3, C2, SIAE, RIDA, ALDOA, ST8SIA5, FRZB, HS6ST3, CPAMD8, OMG, CEL, HAGH, RECK, DNAI7, NOTCH3, BCHE, LUM, RDX, CRHBP, FREM2, TOM1, CCN5, FAM20C, FUT8, SDK1, OPCML, OSMR, COL21A1, WIF1, JAG2, LOXL3, FABP1, TAGLN2, RPE, LRP8, FOLR2, NRXN2, HAPLN4, CDC50A, OTUB1, SERPINE2, MAP1B, BLMH, TNFRSF12A, RAP2A, LAMA4, RPLP1, FAM20A, DNASE1L1, ROR1, NPM1, RCN1, COL14A1, CELSR2, PRND, NLGN2, TSPAN31, HSPA5, ATP1B2, UBA1, SCUBE3, NDRG2, NPTX1, CPN2, DYNLRB1, EPHB3, CLMP, DRAXIN, PDGFB, SUSD5, UBE2L3, SCIN, PITHD1, GNAI2, CLU, XCL2, FLRT3, PTPRD, MET, KRT9, ROBO2, SVEP1, XYLT2, FITM1, CALU, PRSS1, GLDN, HTRA1, GLG1, CNPY4, F3, COL6A3, GNAS, PXDN, DPP7, C12orf76, AP2A2, PVR, EPCIP, CD33, ATP6V1E1, SF3A1, CAPS, NAGA, ASAH1, ORM2, KIAA1549, GPIHBP1, LPA, H1-3, RHOC, CRIM1, SUSD2, PEBP1, IQGAP1, CD320, RPL7, FGA, TTR, DHH, IGF2R, WARS1, SHISA7, TCN2, TMEM51, STMN4, FCGR2A, MDK, FSCN1, TUBB6, METAP2, CNTNAP4, ACP1, KLK10, CFHR1, PODXL2, PCDHB16, CPPED1, KRT35, AHCY, BPNT1, APOH, SERPINA1, WNT4, COL4A1, SHH, RTN4RL1, ECM2, C6, SELENOP, TPI1, NID1, PDIA2, HIBADH, CDC42EP4, GPX3, MMP3, YWHAG, PVALB, CLEC11A, NTNG2, VNN1, GNS, UCHL1, ZP2, LAP3, MXRA7, KRT78, ANGPTL4, NSF, COL6A2, SNX12, C3, CXCL10, KRT6C, ERAP2, NRSN2, GALNT10, YME1L1, PACSIN1, PTN, PLEC, SIRPA, RAB10, CD55, ITIH1, HLA-E, MAMDC2, PRKCSH, ANG, GOLIM4, CHSY3, LAMC3, SLC25A6, NLGN3, MAP2K2, CD248, ARHGAP36, TMEM59L, PDE3A, GALNT16, PRPS1, RTN4RL2, PTTG1IP, PLEKHB2, PILRA, MTUS2, CHST12, LOC102724023, LGI2, SHISA9, PRL, EFEMP2, PLXDC2, PDCD1LG2, GNPTG, HRG, CKB, G6PD, CA3, GAPDH, LDLR, CNTN2, RPLP2, CCN3, RGS10, H6PD, RAB35, C1QTNF5, MGRN1, SEL1L, KRTAP13-1, TNFSF13B, BCAN, IZUMO4, H3-3A, EGFLAM, GFUS, RSU1, MAN2B1, GAP43, COL12A1, RCN3, ADAM15, BGN, GOLM2, SPARC, GDF11, VCAN, COL26A1, SEC23IP, ACTG2, OLFML1, CDH5, APLP2, SPOCK2, VGF, CHI3L2, NCSTN, FIS1, WDR1, SCN2B, COL5A3, IMPG2, GNB1, FRAS1, TMEM132E, CTSD, SERPINA6, FDPS, NBR1, ANGPTL1, EMILIN3, ARSA, MINPP1, ULBP2, PDGFRA, FBLN1, LCP1, SAA2-SAA4, ISLR, TPD52L2, BMPR2, APOC2, CXCL16, GALNT13, PTPRK, MGAT2, SPOCK3, CD302, ADGRG2, BPNT2, HYOU1, PPP1R14A, MYG1, PLXNA2, TXNDC12, CNPY3, POMK, ISLR2, FAM241B, KRT2, PRELP, SORCS3, GGT7, TRH, ESD, PRKAR1A, DDB1, PAM, CETP, LASP1, PCDHGA3, DPP3, CCK, SLITRK2, C1orf21, MFAP5, SLC3A2, ADAM23, PLA1A, CFHR3, SEMA6B, RAB2B, TNFRSF21, PLXDC1, FETUB, PCDHGA9, MAN1A1, RFNG, PTMS, GPC6, CACNB1, HINT1, PLA2G15, GCNT1, BLVRB, NPTX2, INHBB, TGFBI, EPHB6, CAP2, CYCS, LCN2, RAD23A, SERPINA3, TNN, NHLRC3, TPPP3, SLITRK4, WFIKKN2, CST4, EXT2, CLSTN3, ITM2C, RNH1, SPTB, MFSD6, TPST2, MYRF, NECTIN3, EMILIN2, FGG, PLEKHB1, FAIM2, PROC, C4BPA, ADAM17, CD74, LRP11, ITIH5, UGP2, ALB, PLG, SNCB, NEO1, RSPO2, ITPA, EPHA6, IGSF1, IDH1, GALNT18, SERPINA5, LDHB, MTAP, PIK3IP1, HS6ST1, ARSB, ZNF511-PRAP1, CPXM1, PPP3R1, SLIT1, THBS4, NDRG1, KRTAP11-1, FAT1, MMRN2, DNM1, NUCB1, CSMD2, SEZ6L2, NRN1, ASPH, FTL, CALR, VPS35, MMRN1, CACNA2D2, LAMC1, TKT, GALNT15, KLK11, ICAM5, ST3GAL6, CFHR2, IL18BP, SLC6A1, XPNPEP1, NFASC, COL16A1, NRGN, APOM, APP, PAPPA, LYPD1, GOT2, BAX, PSMB4, F9, ITGB2, DDOST, LRRC4, SFN, VIT, PAPLN, LRP12, CDH20, FGFR2, STC1, NOG, AKAP12, NME3, B4GALT3, PCDHGC3, JAM3, ITGBL1, CSPG5, AQP4, ERLEC1, MIF, ADAMTS13, TNFRSF14, AHSP, PEA15, TPBG, GPC5, PHPT1, BST1, SOD1, RAB7A, MMP14, TRHDE, GGT5, COL15A1, AGA, PSMC2, SULF2, NCR3LG1, TREM2, MPZ, DYNLL2, SCG3, F10, MELTF, CRISP3, NTRK3, PRSS23, FAM177A1, CRELD1, EMC7, PCDHB5, FJX1, CDH9, CA10, SUMO3, C8B, NLGN1, CA12, VSTM2B, ARF3, TMX1, ST8SIA4, CTHRC1, SELENBP1, XYLT1, CCDC126, RTBDN, FAM234B, SLC22A17, UFD1, GAS1, FNDC9, ADPGK, PAPPA2, LRTM2, SERPINF1, GRIA2, NME1-NME2, LRP1B, CHGA, POSTN, POFUT2, VAMP1, LINGO3, SPINT1, DSCAML1, C1RL, SGCE, C9, AK1, ICAM1, RNASE6, LETM1, TAFA4, ASPRV1, OLFM3, RAD23B, FABP5, PZP, MFRP, PKM, EXTL1, ADAM11, PCDHA4, DBH, PON2, SCUBE1, ADIPOQ, RNASE4, CRTAC1, BSCL2, FCN2, EFNA5, APOA1, PCNX3, PTPRT, FAH, NDUFV2, NAGLU, CHRD, NENF, NPNT, COL5A1, LDLRAD2, IGFBPL1, DPP4, ENPP2, ZFPL1, SLC12A2, GRID2, FNDC4, BID, FBLN5, HSPD1, ANXA6, TMSB4X, STMN1, TPM2, DENR, CNDP2, SERPIND1, UXS1, PCDHGA10, PLXNC1, SYT7, GALNT2, SCAMP1, TPD52, FZD1, TIMP1, GRN, COCH, ELN, COL5A2, LMLN, LRIG2, B4GALNT1, DCHS1, AEBP1, SHISA4, DIPK2B, CD99L2, PDIA3, GDF15, CENPF, GAA, TSKU, MRPL33, ABI3BP, HRC, SUMF2, GLO1, CADM3, C11orf87, SERPINF2, KRT10, CACNG8, MPI, FBLN7, CHPF, MMP16, CNTN6, ACTN1, CADM2, CNDP1, C17orf58, TNFRSF8, TAFA5, PCDH19, PPIB, F7, DISP3, HSPA8, QDPR, SLIT2, COL1A1, KRT7, HS3ST1, NLGN4X, ACP2, SLITRK1, RPN2, PLPPR4, PDYN, TMEFF2, MAN1B1, LMAN2, SCGB1A1, CAPZA2, TUBB4B, NCAM1, PCDHB10, ABCA8, ITGB4, PECAM1, OR1M1, BRINP1, PCDHA6, GSTM3, MTPN, NTM, NTS, MDH2, ENTPD6, TBCA, ITM2A, LDLRAD3, GOLM1, S1PR1, VSIG4, GGCT, GAL3ST4, AHRR, AGRP, FKRP, CLEC3B, KIAA0319, CASP14, DDRGK1, AVP, SEMA3A, TNC, TLL1, FAM3B, GALNT7, CTBS, MAN2A2, LILRB4, LRP1, TFPI2, VLDLR, CHI3L1, SHBG, ARPC3, LGI3, CANT1, UBL7, CAPN1, MDH1, ICOSLG, FAM171A1, C1QB, PLCB1, SERPINA10, HLA-DRB5, LAMB1, DNAJB11, TIMP2, ERFE, PCDH12, B4GAT1, NPC1, GPR37L1, EDNRB, DSG1, CFL2, CAND1, TIMP3, ADAM22, PRRT2, ASAH2, DSCAM, EXTL2, ARPC5L, FGFR1, CLSTN1, HEXB, SYT11, BAMBI, CFD, SHISA6, PLXNA1, MMP17, PCDHGC5, FBLN2, RNASE2, STOM, CDH18, MXRA8, C1QA, HCRT, TMPRSS5, MTBP, CHAD, SIL1, ADAMTS1, MCFD2, FCGBP, GM2A, EMC10, SEMA6A, EPHA10, PRCP, SERPINB1, PNOC, CHL1, ADGRB3, ADCYAP1, ITLN1, RAB4A, ASL, SERPING1, PCSK2, RPS5, CALM3, UGGT1, CNTN3, ACVR1B, FKBP1A, SUMF1, ART3, PDGFD, EMC1, PLD3, VCL, CCL18, YWHAB, LIFR, IGSF21, PCP4, ENTPD4, CHST8, UBC, PGM1, MDGA1, SLC4A10, OLFML2A, ANTXR1, ADAMTS2, OGFOD3, PRDX2, CYRIB, SPP1, LRG1, MMP28, CNTN5, ITGA7, PLXNA4, TPM1, LILRA2, CRYZ, VIM, TOR1B, CPN1, COL18A1, ANK1, PXYLP1, INHBC, PLXNB3, BAG6, CST3, CD84, SELENOM, GASK1B, PLS3, SRGN, TXNDC5, LAMA1, LSR, UBE2D2, LY6H, SEMA4F, SLC5A5, PRDX6, SPINT2, CD177, EHBP1L1, PCSK6, FAT2, GIP, LY86, NAXE, RBP1, NPPC, APOF, HBD, GALNT6, TAC1, EVI2A, MANBA, LSP1, DPP10, IL6ST, NOP56, TOLLIP, HABP2, PGRMC1, DYNC1I2, CPE, GPR180, NOTCH1, PYCARD, ST6GALNAC5, LHPP, NICOL1, DCPS, QNG1, PGAM1, TMEM132A, GLCE, NRXN1, GDI1, COL23A1, APBA1, CRISPLD1, NPW, CEMIP, SUCO, PRRT1, PTK7, CSF2RA, NUTF2, ANGPTL7, GFRA1, PGK1, CLIC6, SFRP4, EGFL8, CD109, MATN3, NCMAP, SCPEP1, JAM2, PRG4, SCRG1, ITIH2, NPC2, VCP, OPA1, GSN, PSMA1, CTSO, VAPA, MESD, TF, PCOLCE, NPTXR, NT5C, RGMA, UNC5C, SORCS2, TFRC, LTA4H, CLN5, DIPK1C, AGRN, H2BC21, LGALS1, PMCH, BMP8B, PDAP1, PCBP1, PPBP, EMILIN1, MOG, CRYAB, CLIC1, RGN, SERPINB8, PRDX3, ENO1, MYOC, CAB39, COL1A2, SKP1, ADCYAP1R1, MASP2, TALDO1, DGCR2, ADAM10, PCDHB15, TIMP4, CHST15, POFUT4, SULF1, CDHR5, NPDC1, COX17, PRSS3, SLITRK3, CST6, SFRP1, HDHD2, COPB2, B4GALT2, HVCN1, TFPI, ENOPH1, MSTN, REG1A, GC, PYGB, CPA1, FAM171B, PLD4, ADAMTSL3
Column: 12014_2024_9507_MOESM2_ESM.xlsx-Batch5-Gene_Symbol

Paper: PMC11437921 (part 5 of 14)
